Source: Rummagene, which extracts columns of genes from supplementary tables. Genes are given as human symbols even where the study used another organism, and not in the table's order.

Genes (6): B3GAT1, CD4, CD68, CD8A, TBX21, TENM1
Column: 12885_2017_Article_3317.nxml--Predictive_factors
Caption: on OS, we performed ROC curve analyses. As shown in Fig. 3 and Table **6**  Summary of the OS predictive accuracy of immune cellsTNMCD8CD4T-betCD68CD57

Paper: PMC5446725
